Paper: PMC11273490
Gene lists read by software from the paper's tables and supplementary files (Rummagene). Names were converted to human gene symbols, whatever the organism studied; row order is not kept.

Column: antioxidants-13-00825.nxml-Table_4-Metallothionein_Type
Genes (5): MT1M, ALG1, MT2A, MT1G, MT1E

Column: antioxidants-13-00825.nxml-Table_5-Metallothionein_Type
Genes (5): ALG1, MT2A, MT3, MCAT, MT1G
